Gene lists read by software from the paper's tables and supplementary files (Rummagene). Names were converted to human gene symbols, whatever the organism studied; row order is not kept.

Genes (6): GCG FLVCR2 GCA GUCY2C QPCT DOCK11
Column: pone.0310601.s004.pdf-1-ACA; pone.0310601.s004.pdf-1-ACA_1; pone.0310601.s004.pdf-1-ACA_2

Genes (8): DOCK11 GCG FBN2 GCA QPCT SFXN1 FLVCR2 GUCY2C
Column: pone.0310601.s007.xlsx-Fig2B-ACA; pone.0310601.s007.xlsx-Fig2C-ACA; pone.0310601.s007.xlsx-Fig2D-ACA; pone.0310601.s007.xlsx-Fig2E-ACA

Paper: PMC11407675
